Paper: PMC11211652
Gene lists read by software from the paper's tables and supplementary files (Rummagene). Names were converted to human gene symbols, whatever the organism studied; row order is not kept.

Column: pp-9-2-pp-2024-0001.nxml-Table_2-Up-regulated_genes
Genes (6): ACVR1C, DPP4, IL33, CD209, ANGPT1, NCAM1

Column: pp-9-2-pp-2024-0001.nxml-Table_4-Up-regulated_genes
Genes (30): CCL14, ITGB8, CCND2, CD36, TNFRSF8, IFI27, FLNB, NCAM1, CD34, PECAM1, S100A4, CXCL14, TGFBR2, PPARG, SELP, OAS1, WNT2B, CCL13, CMKLR1, ROBO4, EGFR, GHR, MET, CCND1, DTX4, ACVR1C, WNT11, ANGPT2, HEY1, TGFB2

Column: j_pp-2024-0001_suppl_001.pdf-1-Upregulated
Genes (35): COL17A1, LAMC2, DTX4, ERBB2, SERPINB5, PDZK1IP1, LIF, LAMB3, KRT7, EPCAM, ZC3H12A, IL33, MUC1, AREG, RASAL1, CD209, IER3, F2RL1, WNT7B, ITGA2, CXCL3, HMGA1, CBLC, UBE2C, ACVR1C, ANGPT1, KRT8, MMP7, CXCL8, HNF1A, CDH1, CEACAM5, PROM1, NCAM1, DPP4

Column: j_pp-2024-0001_suppl_001.pdf-2-IL22RA1
Genes (41): CXCL5, CCNB1, TYMS, BIRC5, EXO1, WNT10A, CXCL2, SERPINA1, ANO1, OASL, HES1, MELK, BCL2L1, EGR1, CDC20, ANLN, SLC16A3, RRM2, SLC7A5, KIF2C, CDC25C, EZH2, CEP55, NECTIN2, SBNO2, GLI1, BIRC3, PTGS2, MMP1, DUSP5, FOSL1, CCL20, CCNO, COL11A1, FANCA, CENPF, MKI67, PVR, INHBA, SLC2A1, DKK1

Column: j_pp-2024-0001_suppl_001.pdf-3-HELLS
Genes (41): CTLA4, CCR4, TGFB3, UBE2T, FADD, IFI27, VCAN, FLNB, NECTIN1, DUSP2, FSTL3, VEGFA, EDN1, IRF7, ERO1A, OLR1, MYC, COL4A1, RELB, H2AX, IL32, MET, TICAM1, AXIN1, IL2RA, TPM1, SLC11A1, CCNE1, SPRY4, BRIP1, TPI1, FUT4, CDK6, CXCL1, LTB, IRF1, IL1R2, GPR160, BRCA2, FOXP3, CSF2

Column: j_pp-2024-0001_suppl_001.pdf-4-IL1A
Genes (41): ISG15, WNT5B, CCL4, BBC3, TCF3, JAK3, CTNNB1, CD80, TIGIT, PSMB10, LGALS9, CCND1, CXCR4, SNAI1, TNFSF13, VTCN1, DNAJC14, POLD1, HRAS, TNFRSF10B, TNFRSF4, BRCA1, KRAS, HLA-F, RAD51, IL7R, CDK2, NFKB2, IL2RG, CHUK, IL11, NLRC5, TAP2, IRF3, IFI35, RUNX3, IHH, PRSS1, WNT5A, AXL, OAS3

Column: j_pp-2024-0001_suppl_001.pdf-5-CASP8
Genes (41): ITGA6, IL2RB, CXCL16, IRF9, PARP4, ALDOA, NFKBIE, LCK, THBD, STK11IP, ENO1, WDR76, HLA-B, ITGB8, TNFRSF18, PVRIG, SAMD9, RSAD2, TRAF1, SOCS1, TAP1, PSMC4, PGPEP1, CLEC5A, BAX, TNF, EIF4EBP1, LDHA, TYMP, TAPBP, ITPK1, CD5, PSMB8, IL1RN, E2F3, TGFB1, CD2, OAS1, FCGR2A, MYD88, PDCD1

Column: j_pp-2024-0001_suppl_001.pdf-6-Upregulated
Genes (39): C2, PECAM1, MET, SELP, ACVR1C, DTX4, PPARG, CMKLR1, GHR, NCAM1, WNT11, PALMD, HEY1, ANGPT2, EGFR, FAM124B, S100A4, IL11RA, TNFRSF8, IFI27, TGFBR2, CXCL14, ROBO4, CCL14, CCND2, TGFB2, CD36, OAS1, FLNB, SFRP1, EDN1, PLA2G2A, CCL13, ITGB8, CCND1, WNT2B, IFIT2, CD34, ITGA6

Column: j_pp-2024-0001_suppl_001.pdf-7-CNTFR
Genes (38): THBD, SLC7A5, CD69, IL6, IL1B, SGK1, DUSP1, PTGS2, THBS1, EGR1, NFIL3, IL1R2, DUSP2, LIF, TNFAIP3, CXCR4, IL7R, NT5E, CXCL2, CEBPB, IER3, ATF3, MICA, ZC3H12A, COL11A1, VCAN, NLRP3, CCL4, AREG, DUSP5, INHBA, CXCL3, FPR1, FCGR2A, MYC, CXCL8, C5AR1, TLR3

Column: j_pp-2024-0001_suppl_001.pdf-8-SNAI1
Genes (40): SLC16A3, FCGR1A, KLRB1, IDO1, MMP1, LILRA5, TPM1, CCL2, CLEC5A, HSD11B1, CDH11, TNFSF8, CD3D, CSF3R, CCND3, TLR2, SLC11A1, ARG1, SERPINA1, ACTA2, IL24, FCAR, TREM1, CTLA4, ITGA4, SELE, IL18R1, PNOC, HCK, VEGFA, CCL20, STC1, CD40LG, CXCL5, COMP, IL10, LILRA1, FSTL3, CCL8, JAK3

Column: j_pp-2024-0001_suppl_001.pdf-9-IL11
Genes (19): CD3E, MAP3K8, FOSL1, NFKBIA, ICAM3, CCR4, ICOS, ITGAX, GZMB, GLUL, IL32, CD2, SAMSN1, CD5, CCL7, ICAM1, ZAP70, CD48, CD247
